Paper: PMC7236459
Source: Rummagene, which extracts columns of genes from supplementary tables. Genes are given as human symbols even where the study used another organism, and not in the table's order.

Column: 12885_2020_6940_MOESM2_ESM.docx-1-Symbol
Caption: patient characteristics was not significantly different between the IBC and non-IBC groups (Supplementary Table **1**)  Additional file 2: Table S1. Patient background in gene expression analysis. Table S2. Probes and symbols for gene expression analysis. Table S3. Upregulated and downregulated genes in four pathways overlapping the estrogen receptor signaling pathway. Table S4. The result of the Cox proportional hazard model based on MYC expression in ER+/HER2– IBC. Hazard ratio was calculated according to the continuous value of MYC expression
Genes (28): TMPRSS6 DMPK TLL2 CEACAM5 PRKACA RAB17 PIGQ METRN FUT2 TBC1D10B UBTD1 ZNF174 HMOX2 PLEKHG3 BCKDK PPP1R37 HCFC1R1 CEACAM1 SCNN1D PORCN NPAS3 NKX3-2 TSNAXIP1 SLC6A8 ADH5 SYNDIG1 ZNF668 NAA60

Column: 12885_2020_6940_MOESM2_ESM.docx-1-Symbol_1
Genes (28): SRSF7 PRMT2 CCNB1IP1 CHPF HOXA11 CYP21A2 SLC22A4 IL33 CHRDL1 FAM174B MLST8 UBOX5 CCNO CFAP410 TRIM58 CEACAM1 PPP1R10 KLHL24 IRF2BP1 USP34 PRKACA UBXN6 LRRC23 IQCK B3GAT3 TNK2 RAB26 CACFD1

Column: 12885_2020_6940_MOESM2_ESM.docx-1-Symbol_2
Genes (27): HTR2B HCFC1R1 ORAI2 PPP1R16B MYBL1 PEX16 CEACAM3 DMRT1 MET TIA1 LRRC36 GABRP SERTAD3 MYC ATP6V0A1 INPP5J OGFOD2 CBX4 PTPRD TJP3 PDK3 IQCK ZMYND10 TAOK2 HAPLN1 FAM3A PKNOX2

Column: 12885_2020_6940_MOESM2_ESM.docx-2-Upregulated_genes
Genes (5): PPP1R10 INPP5J PRKACA MET MYC
